Paper: PMC11033523
Gene lists read by software from the paper's tables and supplementary files (Rummagene). Names were converted to human gene symbols, whatever the organism studied; row order is not kept.

Column: joces-137-261666-TableS6.xlsx-all_filtered_protein_groups-Genes
Genes (1968): CD44, ENG, RPL19, METAP2, EPS8, SEPHS1, BANF1, ARPC1B, USP39, ARAP1, ZDHHC5, CHLSN, HDAC4, COL6A1, RNPS1, SCARB2, JPT1, NOB1, PRRC2C, EPS8L2, TMEM214, EIF5B, MTSS2, SLC25A3, COA6, RNF114, CELF2, RPP38, JUND, MRC2, NKTR, RBM14, AEBP1, SUPT16H, DNASE2, FYCO1, TXNDC17, ATP5PB, IGBP1, ZC3H14, TMOD3, GAPDH, EIF5, PPA1, SLC35A4, EPB41L2, PRRC2A, ATAD3B, MBNL1, JUN, TBC1D9B, NHP2, BCAP31, STAU1, SGSH, DNAJC9, CKAP5, CAVIN2, COX6B1, POLD3, PARK7, PUS1, FZD6, FBN1, FAM114A1, ACLY, DIABLO, RALY, MAGED2, SF3B4, SF3B2, GCN1, GOLM2, AIMP1, SRSF2, UBE2V2, PPP6R1, EXOSC3, METTL26, TRIOBP, NEDD1, TMEM165, MT2A, NR3C1, LGALS3, BYSL, NCK1, TBC1D2B, ACTG1, PPM1G, SERF2, TUBB, HSPA8, NDUFB1, ZEB1, NARS1, TPI1, PSMD1, LPP, HCFC1, PARVA, RPS10, H1-2, RUFY1, SEC22B, CDKN1A, NUP43, ACTN1, CHTOP, DCTN1, FKBP15, USP19, RPS6KA3, MACROH2A1, PSMD9, COPG1, MKKS, TRIO, UNC45A, PEAK1, UPF1, MRPL3, CCDC9, COL6A2, CSDE1, PA2G4, C8orf33, SKP1, SLK, G3BP1, SASH1, CAMSAP1, MEF2D, EIF3F, UQCRH, HUWE1, EIF3H, DCTN2, PIN4, MTPN, TIMM10B, FAM169A, TMX3, PAG1, TRAFD1, RBPMS, USP5, TBC1D8B, MECP2, ATP5PD, KARS1, DHX9, BCL7C, SOD2, CC2D1A, MARCKSL1, CDC42EP1, KLC1, PHF3, SART3, UTP14A, CDCP1, ARL6IP6, PEA15, LSM14A, EZR, TSPYL1, RPL9, DBNL, ZNF703, HDGF, P4HA1, PTBP1, DBI, LAMTOR1, RPS9, CASKIN2, SNAPIN, PSME3, ATP5F1E, RPL22, FKBP7, NAGLU, HECTD1, RIN2, CMPK1, SRSF5, KANK2, SF3B1, RPL24, BACC1, ATP1A1, PWP2, GPX1, ACTR3, ACTN4, PARP1, HSPH1, LSM14B, PPIA, NUDC, CTNND1, RCN2, TMEM70, HMGN2, LIG1, ST13, SIPA1L3, STMN1, RANBP3, SEPTIN9, DHX30, DECR1, MYO9B, RPRD2, NT5E, CKAP4, INF2, FKBP1A, UBAP2L, ERP29, HNRNPDL, TP53I3, PFKM, TCEAL3, ELOVL1, MTHFD1, REPS1, SET, ATG9A, MRPL34, CCT2, H2BC11, DPYSL2, MCRIP1, TMEM109, HSPA4L, SCAF8, AAK1, NUP93, SPEN, RBCK1, PQBP1, CIAPIN1, PFKP, NUMB, NDUFS8, PPA2, CTSB, MICOS10, STRN, NAP1L1, ANXA11, PTMS, KPNB1, HSPA9, NDRG1, RRBP1, LMNB1, EIF4EBP2, SYNM, COPS5, EPN2, ZFP36L1, GAA, PRKAR1A, PPP1R8, IKBIP, SF3B6, SSB, PNPO, FOSL1, FLOT1, PRKCA, SYNJ2, PRDX4, RABGEF1, USP10, GNG12, PHF5A, NRDC, SEC62, RIOX1, RTN4, TCTN1, U2SURP, SSBP1, ZNF598, MARCKS, TNS1, H1-4, CRIP2, RNF214, WDR1, ACIN1, RPL10, VAMP8, PDIA6, FGF2, COX5B, PROCR, UAP1, COL11A2, AP3S1, KPNA3, DPM3, RPS4X, ENDOG, MRPS26, PODXL, DPF2, CHMP5, ATP5ME, FSTL1, SGTA, SCAF1, ACO2, GON7, RPL30, STIP1, NACA, PEX11B, ILKAP, RFC2, VIM, RPL18, PGK1, EHBP1L1, ATXN2, SNRPB2, GNS, ABCF1, FOXK1, C19orf25, PLIN2, ANKRD17, MYOD1, ADD1, AGA, QKI, MRPL17, ARFGAP1, REEP5, TJP1, BORCS7, CLIC1, PPP1R12C, CLCC1, IRS2, SUMO2, TMEM256, RPS18, MAP1A, MBD2, G3BP2, DFFA, SAP18, CBR1, HNRNPUL1, EIF3G, VDAC2, MIA3, RNMT, ATP5F1D, FXR2, SELENOM, CRYBG1, RPS26, GCLC, OAT, DNM1L, PES1, MAN2B1, GTF2F2, NCAPH, LEMD2, PPP1R12A, COA4, PDLIM5, GRN, TPD52L2, PKIA, FAU, DDAH2, VTA1, COX4I1, SNX12, TXNRD1, CYCS, PHLDB1, UBE2N, HEXIM1, MCAM, GOLIM4, FBXO38, DDX17, RPS27L, PET100, NUCB1, CANX, DAP, HSPA5, LARP1, PNKD, CARMIL2, DTYMK, CCAR2, TPM2, UBL4A, ILF3, ITGA6, SSR2, CTSZ, HLA-DQB1, PSME2, RBM26, EPDR1, FAM162A, NUP153, MRPS35, DLD, SCAF4, KPNA2, PDCD5, NDUFB9, SDC1, PLAU, MAX, CARHSP1, WBP11, SNRPN, WASF3, LPXN, CMC4, UBAC2, S100A10, CUL4B, AARS2, FOSL2, SH3GLB1, CEP170B, HM13, PKM, NUMA1, LRRC59, SLAIN2, IRF5, PDCD11, RBMXL1, ZFP91, TLN1, RDH11, ACTB, ARHGEF17, MRPS16, ZFAND2B, ZNF787, NEDD8, PSMA6, CCDC124, MOK, MICAL3, LGALS1, CIROZ, C9orf40, NUDT9, YWHAB, KIF13A, VPS37A, ZCCHC2, NELFE, COL1A1, ITGA3, DES, PKP4, LIN7C, ZNF207, LRRFIP1, STEAP3, SP100, PDLIM1, TGOLN2, PCBP2, XRN1, FAF2, MEA1, SEPTIN11, BSG, HIRIP3, AKAP13, GPS1, RAB32, C1orf174, SMURF2, ASPSCR1, ANLN, STOML2, NELFB, UVRAG, CRYZ, GTF2A1, MKI67, MYL6, MDH1, EDN3, ESYT2, PAPOLA, CBFB, LMNA, PTPN12, GJA1, KIF2C, HACL2, SLC38A10, PHIP, PSIP1, CEP170, MIF, TPR, ARPC5, NOL8, SLC4A1AP, ATP5PO, P4HA2, AFG2B, ITGB5, ANTXR2, MTHFD2, TMSB10, CRKL, RPS3, CLIC4, AKT1S1, SH3RF1, PLEC, TMPO, SERPINH1, AHCTF1, PAICS, DIDO1, MLPH, GRPEL1, RANBP1, MTAP, ADD3, SRSF3, ARHGEF2, GPX8, MTCH1, RABL6, NUFIP2, H1-3, OGA, PSMD2, RRP36, RAB34, RAB11FIP5, COL4A2, TMX4, STK10, ARL3, CNN2, RPL4, PYM1, PTGES3, SCP2, CAT, SF3A1, POLE4, AFDN, ASPH, ZC3H11A, GNAS, TIMCC, CXCL12, CAVIN3, CLTA, IRF2BPL, DENR, HDGFL2, CCDC9B, TSLIG3B, DAZAP1, CCDC12, PDIA4, ATXN3L, EIF4G2, TIMM10, PSPC1, MSH6, TP53RK, YTHDF2, UBE2I, SOD1, KTN1, TMEM245, HMGA1, RPL17, NRAS, DTD1, MSN, DAG1, LAP3, SUB1, CORO1B, LAMP1, DNAJB6, ARPC4, RPS14, TSSC4, SNRPC, MRPL18, SNAP29, DUT, SGTB, SH3GLB2, SCRIB, MAP4, RRP15, AK3, RPS3A, CHCHD3, PHYKPL, GINS3, DDX21, ZC3H18, RPL23A, PTMA, SHROOM3, MACROH2A2, SUGT1, MRPS31, HDAC7, CTSL, STX16, GFER, TSC22D1, ARPC5L, HMOX2, KHDRBS1, LARP4, PAK1, PCNP, CD59, IK, ATP5F1C, GARS1, PSMA1, ARNT, FKBP3, RAN, ESYT1, TBCE, ADI1, ALDH18A1, ATP2B1, HNRNPC, DSP, SNRPE, IRF2BP2, FTH1, GOLM1, C1QBP, CRYBG3, ALB, DLG5, NDUFA8, LRRFIP2, UBE2M, VAPA, ANTXR1, MAP1B, PHACTR4, BORCS6, MCFD2, NMD3, TBC1D10B, NES, DNAJC19, WDR70, SEMA4C, RBM4, PSMD5, CPNE1, GSN, RANGAP1, YLPM1, PICALM, JPT2, TRIM28, SLC25A24, PPIG, NBDY, HNRNPA1, MAP1S, HNRNPD, MRPL43, CEP41, RALYL, NHLRC2, RPS25, UBE2C, PRDX3, CDC73, TCF25, CNOT12, PABPC4, UBTF, BOD1L1, HOXC8, H1-5, PRPF3, TPM3, CHMP4B, PDCD6IP, COA3, EI24, LRRC47, VASP, AHNAK2, CKAP2, ZNF534, GLI3, KLHDC7B, HMGA2, DDX41, PIN1, PDAP1, EIF4G1, RPS19, MESD, RBM27, ACAP2, MT-ATP8, AMPD2, KRT7, MYH9, PFDN5, NUP107, CAMK2D, SRSF4, TOP2B, SSNA1, RPS24, OTUD7B, NEXN, PEBP1, MDH2, SDF2, CDC37, FLYWCH2, PSMA7, RFX1, COX7C, NEB, CTTN, NUCLEOLIN, H2AX, SNRPD1, HLA-C, HMGB3, UBE2V1, CIZ1, TMEM201, MAPK3, CEP97, KDM2A, SUGP1, GTF2F1, TTC9C, SURF6, SIK3, TLE3, CRIPT, WAC, H2AC18, ALPL, ZYX, MAT2A, SEC31A, KIRREL1, HNRNPL, ARHGAP22, CKB, MRPL41, PHGDH, EMD, MBD3, CNDP2, HMGB1, SLC35F4, TUBA4A, LSM12, UBQLN2, SMTN, PFN2, RSL1D1, NEFM, SUMF2, DHX29, RPL3, SORD, CREB1, SRSF9, RPS2, SNW1, SIPA1L1, LENG1, BCAR1, MCM4, PML, LUZP1, CDC27, TTN, CBR3, RBMS1, NDUFC2, ILK, AAMDC, PPP1R10, RBBP4, VPS35, RPL14, TSPYL5, AK1, NIFK, RCN3, NAA10, S100A4, EGFR, HNRNPH1, CIAO2B, RBMX, PPIB, MTCL2, PAIP1, HSPB7, HINT2, RPS27, APRT, PPM1H, PIP4K2C, ARFGAP3, TALDO1, FLNC, DDT, ACTR2, EXOSC6, RRAS, CFL2, CTTNBP2NL, ARCN1, CCAR1, PNISR, C6orf47, RAB1A, RAE1, TOMM34, GLRX5, EIF2A, RPL26, RNPEP, DPYSL3, KCMF1, ELOA, PDS5B, PFDN2, NQO1, STRAP, BCL10, MXRA7, IKBKG, SAFB, GOLGA3, UFC1, NME2, EIF4B, NUCKS1, VAT1, RBM7, S100A13, CCT4, OR56A1, MRPL40, SH3PXD2B, TES, GAR1, GLO1, DCPS, TMEM266, RPL7A, MORC2, CACTIN, TMX2, LRPPRC, RNF126, SLC25A11, RAI14, ENAH, ARHGDIA, MICOS13, WASHC2C, RFTN1, TRIR, NIPBL, BRD4, TUBA1B, NDUFS6, PANK2, SLX9, DCBLD2, CSTB, TUBB4B, TLN2, YAP1, KIAA1191, PGRMC2, UBA1, EIF2S1, GANAB, SART1, PPP4R2, LARP4B, PLPBP, CAPZB, HINT1, PHPT1, M6PR, MRPL58, CDC42EP4, GATAD2A, RPS17, SRPRB, PGLS, EEF1B2, ATAD3A, TGFBI, CRYAB, CDC5L, SHMT2, TCP1, CHD4, RPL32, LYRM7, CDK2AP1, FH, DNMT1, POLDIP3, IDH1, ATP6V1B2, GOT1, NUP35, FBL, TOR1AIP1, MMGT1, KHSRP, TBCA, DDRGK1, GLRX, UBXN1, PDIA3, TUBGCP2, SLC9A1, ITGB3, HTATSF1, PPP5C, SRP14, KRT9, ANXA7, SGCB, ANXA6, YWHAQ, RCN1, PRRX1, EIF1, CMC1, CD151, CDKN2AIP, API5, LSP1, SRP9, SRRT, CASC3, RCC1, SRSF10, RAD23B, PALM2AKAP2, ATP6V1E1, CUX1, SAFB2, WRNIP1, FMNL3, SNRNP70, TGFB1I1, MED15, NPM1, DYNC1LI1, TCERG1, PLIN3, RAPH1, H2BC14, FIP1L1, PSMA2, SNRPD3, LSM4, GART, EIF3J, PDLIM4, RBM42, WDR44, FSCN1, ANPEP, HSPB1, ECI2, TPM1, HNRNPUL2, B2M, CSNK1D, ADNP, TBCB, FLNA, RPL36A, PPP6R3, SP1, LRPAP1, ALDOC, SPTAN1, FN1, HGS, CDV3, RPL12, TUSC1, GPALPP1, RAD23A, ITPRID2, PAFAH1B1, CALR, SCUBE3, CNBP, LRP1, SUCLG1, ARHGAP21, FKBP2, TSC22D2, CHERP, HSP90AB1, LARS1, USP7, EMC7, GSR, DYNLRB1, H2AC21, MRPL50, UBE2D2, RSU1, LAMC1, RAB13, HMGN1, PCMT1, IWS1, RPS28, PCBD2, DBN1, ARHGAP12, WDHD1, SRSF11, SMG9, SCAMP3, MAP3K7, RBM39, UHRF1, ACTA2, SAE1, SLC1A5, LTBP2, TIMM8A, TIMM8B, PRDX6, DYNC1LI2, SACK1H, PDCD2, SLIRP, ROMO1, IGF2BP2, ENO3, GBF1, RPL29, RPS13, AP2M1, PRRC2B, OLA1, ZC3H15, SNX1, RXYLT1, HSD17B12, SCN1B, TPM4, NOTCH2, EIF4G3, RNF40, MRPS34, SLC7A5, UCHL1, DHX36, MAP4K4, TSC22D4, S100A16, RBM10, ATIC, BLOC1S3, SUCLG2, EEF1G, RPS21, FKBP10, PIP4K2A, VRK1, DEK, SUN2, AIFM1, RBM3, CACYBP, HIBADH, MRPS14, CCT3, COL6A3, GIT2, DHX16, CLASP2, PCNA, SARS1, SLC25A12, SBDS, EFEMP2, NOLC1, ERO1A, ZC3HAV1, NCAPD2, WNT5B, ABI1, NPTN, CORO1A, HADH, TRMT1L, SYNCRIP, SRPRA, ATP5F1B, LSM7, BCLAF1, PSMA5, SCOC, NNT, CBX5, SRSF1, HDAC2, SRFBP1, NDC80, NDUFAF2, MYO1E, THUMPD1, APOC3, CORO1C, YWHAH, CAP1, PGRMC1, ZNF185, GPI, CAPZA1, SF3A2, PRDX5, NDUFA2, CDS2, SFXN1, RBMS3, RPS15A, IGF2R, LAMB2, PIP4P2, MTDH, CRK, TRA2B, NFATC3, LIMD2, SF1, RPL6, CHAMP1, HNRNPF, MATR3, SMARCA2, ETFA, CCNA2, RPL18A, NHERF2, PYCR2, VTI1A, PGM3, CAMSAP2, GSTO1, HP1BP3, PYGB, CDKN2A, GOLPH3, SULF1, TUBB6, MPDU1, SUPT5H, ARPC2, PHB1, VPS29, PARD3, RCC2, RPS23, PPDPF, DNAJC8, CPQ, NUP214, FAM3C, MRPS18A, TUBGCP3, PDLIM3, ZRANB2, MEPCE, NUP50, IMPDH2, MRPS33, HPRT1, LUC7L3, XRCC4, MRPS28, CENPT, ZC3H4, LEMD3, SRRM1, CSRP2, NAV1, CAB39, NSFL1C, DNAJC1, H1-1, SPAG7, HNRNPR, JSRP1, STX7, HDLBP, DNAJB4, LASP1, RPL11, THRAP3, CALD1, NAPA, SCAF11, ARPC3, TAF10, MAPK1IP1L, VAMP3, CTNNA1, EIF3B, LSM2, YWHAE, GOT2, LDHA, PPP1R18, ADAR, CHCHD2, LETM1, SNRPA, PSMD3, CS, PSMD6, SH3BP5L, DUSP3, SHC1, PRKAR2A, BABAM1, ACBD3, HOXC10, PJA2, RPL28, ARFGAP2, SDHAF2, CNN3, NOP58, C1orf52, CTSD, ZFYVE19, ADRM1, FKBP4, MYCBP, PLOD2, RPLP1, RPL8, UQCRQ, HADHA, OXSR1, SEC61B, CALU, PSD3, DAB2, RNF123, RPRD1B, POFUT4, PDLIM2, TUBB3, MYH10, RPL36, LDHB, ALMS1, CCDC50, CCT7, MLIP, CHRAC1, EIF2S2, RPS11, XRCC6, VCL, DNTTIP2, SERBP1, UHRF2, MAPRE1, CCT8, SFXN3, ANAPC13, PTRH1, H1-10, PSME1, CLIP1, TJP2, BAG2, PKN1, SH3GL1, FOXK2, AMOTL1, NDUFA7, YARS1, TUFM, MANF, HNRNPK, HBA1, GPHN, CFDP1, RPS27A, SRRM2, RUSC2, COX5A, POLE3, BLVRA, PRDX1, TAX1BP3, ENO1, NQO2, FRMD4A, EIF3A, RPL7, ATP5PF, OTUD4, DNAJB1, RPS12, OSBPL10, WNK1, NDE1, TMX1, CARS1, UBAP2, MAGED1, PNN, TIA1, SF3B5, SEC16A, GSTK1, TRA2A, HNRNPAB, ZNF428, MRPL49, HLA-B, ATP6V1G1, TKT, YWHAZ, MAVS, RPS5, ALKBH5, FUBP3, GPC6, FABP5, NFKBID, IRAK1, RBM17, PTRH2, EEF1A1, CTBP1, DDX46, LMO7, CBX4, VCPIP1, GOSR2, AHCYL1, BLVRB, PPP1R2, CCDC8, ATP2B4, PYCARD, NAP1L4, SACK1G, LBH, EIF3I, TXNL1, CAPG, ERC1, SPTBN1, ERH, FUS, HNRNPLL, BORA, PFDN1, NOP16, AK2, DYNC1I2, SLC25A6, EPB41L3, RPL21, CNPY3, TYMP, NECAB2, OCIAD1, FRG1, TNRC6B, S100A11, ZCCHC8, COTL1, PUM1, HNRNPM, PSMG1, NENF, PPP1R9B, MYDGF, EHD1, COL23A1, ARFIP1, KPNA4, SRA1, NASP, CETN2, SH3BGRL, PLEKHO2, ZHX3, WIPF1, VARS1, ENY2, COX6C, ENSA, CCT6A, TCEA1, DR1, PCLAF, UBE2L3, ANKMY1, MCMBP, CAV1, GFPT1, PLXNB2, AARS1, RNF113A, ATP5IF1, THOC1, EIF4H, KRT2, HOMER3, ATP5F1A, VDAC1, PRRC1, CHTF18, SND1, SP9, CSTF2, RPL27, RPS29, SEMA7A, IDH3A, EFHD2, PGAM1, RBM19, WASL, INPPL1, USO1, RBFOX2, TMSB4X, BTF3, EBNA1BP2, SNTB1, PSMF1, HSPE1, PRKCSH, CD99, EHBP1, PPP2R1A, GNG5, CTDP1, RHOA, ITIH3, TRIP12, GIGYF2, XRN2, ARID1A, SRP19, STBD1, TIMM9, CEP192, EEF1D, RPL13, MYO1C, TCF3, AIP, SLC39A10, DDX19A, MAT2B, VGLL4, HNRNPA0, CD2AP, ACOT7, DDX1, KIAA1671, DNLZ, PABPC1, GLYR1, NHSL1, SPATS2L, EWSR1, HMOX1, HDDC2, PALLD, YTHDC1, ALYREF, TRPV2, CNPY2, PSMC2, MICALL1, MTMR6, TP53BP1, LRCH3, H4C1, S100A6, PINX1, TXNDC5, SERPINB7, CCDC150, OSTF1, GORASP2, BASP1, SMARCE1, EML4, CLIP2, HNRNPU, HLA-A, MAFF, PCM1, ITGA7, SAP30BP, TAGLN2, IQGAP1, SERPINE2, HSPB6, MTIF3, RIF1, BAG3, OGFR, CHCHD4, RBM15, CDC42EP3, FUBP1, AKAP8, FAM50A, NIBAN1, KLC2, DDAH1, ETFB, NDUFS5, GLS, TCOF1, DDX27, AKAP12, NACC1, MRPS18B, BAG6, ENPP1, CLPTM1, PFDN6, FLNB, GFUS, CTDSPL2, LIMD1, RPS20, KIAA1217, QARS1, POLE, APEH, MRPS23, TRIP10, NCOR2, H3-7, MVP, SNU13, ANXA2, CCL20, SPCS2, PRPF31, MRPL12, MPRIP, YWHAG, HYPK, FNBP4, MRPS6, RIN1, IMMT, EPRS1, SMARCA5, SPARC, PCYT1A, SDHB, RAVER1, ERLIN1, CLTB, SPART, RPLP2, ZNF326, FHL2, EPB41L4B, SLC25A5, DPY30, PLCB3, TXLNA, DIAPH1, PGS1, TXNDC12, ARHGAP18, HDGFL3, CPSF7, PTRHD1, CFL1, LAMTOR5, ZFAND6, ARL6IP4, TSLIG3A, EIF4EBP1, PAK2, SZRD1, CHCHD5, ADIRF, EML3, ACP2, RGPD5, WIZ, SRGAP1, ZC3HC1, GDI2, TOMM22, HSPD1, TTC1, PPFIBP1, ANXA1, PXN, MRPL27, MPST, POLR1G, PPP1R11, ESD, UGDH, NUDT21, BAZ1B, TAF15, GAP43, IGFBP7, CHCHD6, PI4K2A, TRAM1, EIF3D, EDF1, NUMBL, LPCAT1, CAVIN1, NTPCR, APCDD1L, ENO2, TOR1AIP2, RPSA, DLGAP4, CNPY4, AGFG1, NUP98, CSNK1E, COX20, EEF1E1, SNRPA1, COLGALT1, EHMT1, VTI1B, HSPA4, NDUFS4, HIGD2A, ELAVL1, IDH2, H1-0, GPRIN1, MRPL14, CEBPB, RBM33, ITGAV, MRPL55, NME1, DHX38, FKBP9, TFAM, BOLA2, NONO, SNTB2, MRPL53, XAB2, CLMP, RPL38, SNX3, UBXN6, RSL24D1, GNG2, SH3BGRL3, DNMBP, HSD17B10, GSTP1, DUS3L, CAPN2, GYG1, NBN, HMGN4, UFD1, RUVBL2, HNRNPA3, CEP350, RUVBL1, DDX24, EIF3C, FNBP1L, TBCC, TTC28, MRPL11, UPF2, HNRNPA2B1, PLEKHH1, GPKOW, YBX1, PHB2, HMGN3, RPN1, SLC35E1, STK24, ID1, SVIL, TOX4, P3H3, SRSF6, NOP2, TXN, IFI16, RPL15, EIF5A, ATXN2L, SNX9, PFN1, ACAA2, SON, SARNP, WASF2, P4HB, C1orf122, DDX3X, SLC12A2, SEC23A, DNAJC17, SUMF1, CRIP1, NEDD4L, QDPR, TIAL1, LNPK, PAWR, GYS1, MYEF2, PAFAH1B2, SUMO1, CAPRIN1, RRS1, NDUFB4, ERCC6L, PRR14L, TACC1, HSP90B1, STRN3, ANP32A, LBR, PDS5A, PXDN, BCL11A, BAX, ALDH7A1, TMEM263, GLIPR2, NHERF1, NOSIP, GALNT2, COL13A1, SSBP3, ATP5MG, RAB8A, TJAP1, ZNF638, KIF5B, EIF4E, MRPL19, PVR, MEX3B, CHMP1B, UBXN4, MGST3, USP47, AASDHPPT, SORBS3, LIMA1, SLC4A7, ACADVL, PITRM1, PRKRA, SDF2L1, ATF7, ELOB, PEX14, UQCRB, NDUFA12, MAP7D1, IARS2, COL1A2, COL2A1, NMT1, RPL35A, HKDC1, SH3KBP1, TMED9, TAF4, FAM120A, CPPED1, LRCH4, EEA1, POLR1E, C12orf57, EXOSC1, SMG6, EHD2, BTF3L4, EGLN1, SRSF7, COX17, EFS, TPX2, HNRNPH3, YBX3, RPS16, DDX50, TIMM13, MTCL1, ALDOA, USP9X, DDX42, ARHGAP1, ALDH9A1, MT1X, PRIMPOL, EDC4, URI1, HMGB2, RPL31, JUNB, CAST, FXR1, CHMP1A, RBBP6, AHSG, RRM1, GSK3B, DOCK1, CNTNAP4, DDB1, MAP4K5, EEF2, MRPL51, PPID, PPP1R14B, SUPT4H1, GET3, FHOD1, RPL10A, HYOU1, NXF1, PCBP1, SLTM, SYNPO2, NNMT, RPL23, AK4, MIEF1, HEBP1, TAGLN, IRS1, RANBP2, CHMP2B, RPS8, RPL13A, PDLIM7, NOM1, COPA, PTTG1IP, RPS7, RPS6, XRCC5, TCEAL4, SYNPO, SFPQ, ITGB1, ANXA5, RBM5, MACF1, PPP1R13L, RFC1, RPL37A, CYBRD1, ATL3, RPL34, TOLLIP, ACAT1, PRPF19, CCDC86, APEX1, LSM6, PSME3IP1, RPL35, GADD45GIP1, PLS3, VPS35L, SNRPD2, ZFR, H2BC5, UTP3, VCP, AHDC1, CBX3, ANO5, PGD, SAMD1, RPL36AL, CSTF2T, AHNAK, FAM114A2, PRAF2, HSPB8, SMARCC2, CSRP1, SELENOH, PYCR1, TOM1, SPAG9, CD99L2, RRM2B, RPL27A, CIRBP, HADHB

Column: joces-137-261666-TableS6.xlsx-differentially_expressed_protei-Genes
Genes (768): CBFB, FKBP1A, REEP5, HDDC2, RBM39, DTD1, DDX46, CHTF18, ATP6V1B2, RCC2, GSR, FKBP15, SORBS3, LARP1, LAMP1, SEC31A, RFTN1, MRC2, NUCB1, RBMX, QARS1, SLK, SRSF9, ARID1A, NTPCR, TCOF1, AARS1, TMEM245, KDM2A, HNRNPH1, ST13, RPL21, ARPC5L, TMSB4X, LAMC1, MYOD1, PSMA1, PKP4, RAE1, DNAJC1, EIF4E, ENO1, HSPA4, MRPS34, SEC16A, MRPL51, RPS26, ILF3, NOP58, NELFE, GTF2F2, TMEM109, CORO1B, PPP1R11, CARS1, H2AX, TUBB4B, FSCN1, CLTB, CSRP1, SCARB2, CSRP2, UBE2N, VPS37A, BAX, DDX21, TOLLIP, JSRP1, S100A10, CCDC9, TPM4, HEBP1, RPL17, GAP43, DBNL, CBR1, MYH9, MPDU1, ITGA6, UPF2, MSN, PAICS, NCAPD2, CDC27, RBM33, MT2A, AFG2B, EWSR1, PROCR, H2BC5, AHNAK, DNLZ, HDLBP, LRRC59, ARCN1, SDHAF2, RPS20, RPL15, ENG, RPS3A, CEP192, CANX, FSTL1, SUGP1, ZRANB2, GYS1, ATXN2L, PLEKHH1, PPA2, TTN, DLD, KLHDC7B, USP47, MEA1, PHF3, PEA15, CALD1, NNT, HSD17B12, RRBP1, P4HB, ETFA, SFXN3, CTBP1, NACA, MTPN, EGFR, GOLIM4, HNRNPL, COL6A3, SMURF2, TRIP12, RNF214, CHCHD3, POLE3, SND1, FRMD4A, DDX50, SRFBP1, SARNP, ADIRF, RCN1, YTHDF2, ARNT, IQGAP1, SRGAP1, PDAP1, MRPL41, RPLP1, NDUFA2, MAGED1, NOSIP, SRSF4, CCAR2, TCEAL4, SART3, RPS25, HMOX1, OGA, TJAP1, RBM42, MRPL17, HIRIP3, IRS2, DNAJB1, DCPS, SRRM2, NHERF1, SNTB1, MT1X, UBE2C, PDIA4, CSDE1, DENR, RPS27, RRAS, RPL37A, RAN, RPN1, RPL22, GAPDH, HSPA8, USP39, SNRPC, CTTN, PVR, WDR1, RIOX1, MCFD2, BLVRA, S100A4, COL6A1, TP53I3, H2BC14, JUNB, NME1, SERBP1, SRSF2, ACAA2, RPL3, NAP1L1, CKAP4, ACTN4, NSFL1C, NMD3, ADRM1, CD151, TOR1AIP1, SBDS, HMOX2, MRPL12, DDB1, HADHB, SNX12, PICALM, SNRPD2, HSP90AB1, MCM4, WASL, COL6A2, CALU, HYPK, CIAO2B, CRK, HNRNPR, CC2D1A, MRPL11, RSL1D1, PLS3, DUT, NBDY, CAPZA1, HSPB1, PSME2, NHP2, ESYT2, HMGB1, LDHA, TBCA, AHSG, MICOS10, FAM114A1, CREB1, UQCRH, HINT2, HKDC1, SUPT4H1, PRR14L, GOLPH3, PRDX6, DDX24, CYBRD1, NAP1L4, MCAM, PRDX5, H2BC11, RPL34, RBMS1, PNN, MAP3K7, SFXN1, FH, HINT1, SRSF3, CLPTM1, COL2A1, TBCE, SLC25A5, PTBP1, AARS2, UHRF1, CAVIN1, KIF2C, RRS1, PHLDB1, UBAP2, TLN1, TIMM10, PPA1, TUBB6, ZNF638, YTHDC1, SLIRP, TRA2A, YWHAB, MRPL55, CDV3, RBM3, IWS1, ENO2, PALLD, MAX, RNF113A, S100A6, RPL13A, PGD, TRAM1, PTRHD1, RPS17, PPIA, OTUD7B, SCAF4, NOB1, EFHD2, ANXA6, GPX8, LMNB1, APEX1, HNRNPAB, RRP36, ZC3H18, NMT1, BANF1, CCT2, RBM19, TIMM13, GPI, ENAH, SIK3, SNTB2, ADI1, HNRNPU, RPL6, RPL7, SEC62, IK, INF2, HDGF, RAD23A, RPL11, UBXN4, CPQ, PTGES3, HNRNPH3, SELENOH, ARHGEF2, HSPD1, NHERF2, PLEC, ZFP36L1, EEF1A1, SARS1, KRT9, EIF3B, RNF114, RPLP2, BCLAF1, SF3B6, ATP5PD, FHL2, HDGFL2, UAP1, MRPL27, HLA-B, TGFBI, USP19, POLE4, GSTP1, CSTB, RCN3, GADD45GIP1, XRCC6, TMPO, RPS7, RPL23, ZNF598, WDR70, C9orf40, SAP30BP, KIF5B, DYNC1LI1, PPP2R1A, CCDC124, DNMT1, XRN2, CBX5, STOML2, EDF1, MTCL1, ABCF1, RSL24D1, ALMS1, CAB39, TFAM, CSTF2, HMGB2, CHRAC1, PSME1, ZC3H15, THRAP3, VASP, MATR3, ANAPC13, ALDH7A1, SEC61B, ABI1, HMGA1, SELENOM, FXR2, RPL31, RAB1A, HNRNPA1, NNMT, TSPYL5, RPS27A, CHERP, MEPCE, ARHGAP18, TPI1, CPSF7, SURF6, XRCC5, SF3B1, DHX38, COPA, ARFGAP1, PPP1R12C, CHMP1B, MESD, LMNA, PRDX1, SPCS2, EXOSC3, RPS16, ELOB, SZRD1, YWHAZ, ALPL, LDHB, CAPZB, C1orf52, LPXN, TNS1, ETFB, RPS8, SET, KIAA1217, FLNA, TRIP10, TOM1, SLC25A3, SLC4A1AP, CAVIN2, EEF1D, COX6B1, VCL, SHMT2, LGALS3, NUMA1, CTNNA1, CNPY3, AIP, RAB11FIP5, RPS18, HNRNPD, EIF5, OAT, VAMP8, C1QBP, B2M, PHGDH, BAG6, LRRC47, NELFB, ACTG1, RPS21, FBL, RALYL, COX6C, SF3B2, SOD1, LSM4, SRRM1, PCBP2, PITRM1, RDH11, RPL36A, PEBP1, DPYSL2, RBCK1, PGK1, SYNCRIP, YWHAG, FOXK1, HOMER3, BCAP31, TUBA4A, TMSB10, C8orf33, ERO1A, ACO2, SNRPD3, EGLN1, AHNAK2, PPM1G, BSG, TUBA1B, NARS1, HDAC7, HSPB6, DCTN2, SLC25A11, SACK1G, LSM6, RPRD1B, UBE2I, BAG2, CCDC8, UBAP2L, BLOC1S3, FGF2, AK1, KLC2, GSN, AHCYL1, HNRNPA3, VARS1, SRA1, PRDX3, CORO1C, JPT2, TCEA1, HNRNPM, SRPRB, RPS2, SLC1A5, PLOD2, GNS, DNAJC19, MPST, RAB32, RPL35, RPL23A, TIA1, SUMF1, MIEF1, MARCKS, ANXA2, RPL32, LETM1, TMOD3, TBCB, TAGLN2, DYNC1I2, THUMPD1, ATP5F1A, CRYAB, FAU, MAP4, CCDC50, SERF2, LUC7L3, AK3, SAMD1, POLR1E, S100A11, HOXC10, NDUFS6, EPS8L2, CDC37, ENPP1, CIRBP, POFUT4, TRA2B, SDC1, PDIA3, TXNDC17, LGALS1, EIF3J, ANXA1, COLGALT1, RPL18A, TUBB3, EFS, PSD3, PFN1, HSPA9, ARAP1, ADNP, CRIP2, HACL2, RANBP1, STRN, MT-ATP8, ZFAND2B, DPYSL3, GRPEL1, TACC1, SMARCC2, HUWE1, UBE2L3, NUP43, WNK1, PRRC1, NDUFB9, MRPL53, ERCC6L, IRF2BP2, RPL7A, PLIN3, SLC35E1, DYNLRB1, GIGYF2, HMGB3, MRPS26, PDLIM4, COX20, CNBP, U2SURP, MLIP, TAF15, TXNDC12, ATP5PB, SH3PXD2B, ATP5ME, DTYMK, FKBP4, ROMO1, MRPL14, CD59, RPL10, BOD1L1, RPL28, IDH2, CAV1, PRKAR2A, BOLA2, EIF2S1, EPB41L3, CUL4B, MBD2, TPD52L2, TPM3, LPCAT1, MBD3, ITGB1, SNRPA, CTSL, TALDO1, NQO1, FUBP1, H1-0, CASC3, ACOT7, RBBP4, NDE1, SF3B5, SIPA1L3, ITGB3, BABAM1, GPX1, CDKN1A, NUP98, DOCK1, SLC25A12, ASPH, LEMD3, COPS5, ACIN1, FN1, PYCR1, ESD, CEP350, PPIB, PPP1R18, CAP1, DDX19A, CDKN2A, ALDOA, NES, RPL27, MRPS35, STK24, TUFM, TAX1BP3, RIN1, EIF4H, PPP1R10, USP5, RBM14, FUS, TXN, AASDHPPT, PNPO, PRKAR1A, PSMD1, HSP90B1, UFC1, HSPA5, TXLNA, LAP3, ARHGEF17, GLRX5, PCBP1, ITGA7, ELAVL1, ZNF428, TUBB, H1-5, VDAC2, SHROOM3, SRSF6, GAR1, IGFBP7, RPL36AL, AKAP12, HEXIM1, MYEF2, CRKL, PTMA, FAM162A, EHBP1, SH3KBP1, GPS1, RBM7, RPL13, ANXA5, CTSZ, MCMBP, MDH2, RHOA, LASP1, TPM1, TMX4, RPS14, S100A13, UHRF2, DNTTIP2, GRN, FLNC, TMEM266, ATP2B1, RPS23, MAP4K4, VAT1, CACTIN, HNRNPA2B1, H1-1, DYNC1LI2, CTSB, TP53RK, NASP, PFDN6, SNRPA1, STIP1, TOMM34, SNU13, ANPEP, DBI, BORCS6, COX5A, ERP29, FAM114A2, RPL14, YWHAQ, MMGT1, RPL24, SH3BP5L, ZNF185, TMEM256, POLE, TTC9C, HMGN2, SDHB, RPL29, HMGN1, CAST, RPL26

Column: joces-137-261666-TableS6.xlsx-differentially_expressed_protei-differentially_expressed_filtered_by_FC; joces-137-261666-TableS6.xlsx-differentially_expressed_protei-differentially_expressed_filtered_by_FC_1
Genes (123): POLE, SART3, PTMA, RPL27, GAR1, UAP1, FHL2, RRP36, SUGP1, MCAM, SACK1G, RBCK1, AFG2B, SNTB2, ARAP1, UHRF1, TUBB3, PSMD1, CPQ, ZC3H15, SLC4A1AP, NMD3, MRPL27, PTGES3, CACTIN, TRIP10, RPS8, CSDE1, MT1X, EFHD2, SURF6, RPL11, USP39, RBMS1, PDIA3, SLC25A12, H2BC5, UBE2C, ALMS1, DDX19A, TSPYL5, TUBB6, RBM39, LAMP1, ITGA7, C9orf40, SNRPC, DDX21, RIN1, PLEC, JUNB, RPL18A, ERO1A, RDH11, DUT, MEPCE, GYS1, CARS1, HSD17B12, LMNA, NNMT, SDHAF2, USP19, PRKAR2A, RBM19, NDUFS6, CBX5, COL6A3, HKDC1, CD151, CYBRD1, GRN, HACL2, UHRF2, TRA2A, C1QBP, PKP4, XRCC5, SBDS, SUPT4H1, HNRNPAB, JPT2, ZNF638, CSTB, DDB1, NNT, COX20, HNRNPR, RPL36A, UBE2I, SHROOM3, HDAC7, DYNLRB1, MRPL51, TMEM245, KIF2C, RBBP4, HMGB2, RPL13A, REEP5, EGLN1, BAG6, SNX12, RNF114, ARHGEF17, PYCR1, HMGB3, RALYL, LPXN, SIK3, CBFB, RSL24D1, BORCS6, CPSF7, FAM114A2, SRA1, DTYMK, MRPL41, AARS1, OGA, IK, LRRC59, POLE4

Column: joces-137-261666-TableS6.xlsx-differentially_expressed_protei-higher_in_1kpa
Genes (36): POLE, CYBRD1, PSMD1, MT1X, CSTB, RBM19, HNRNPAB, GAR1, HMGB2, CD151, MRPL51, LAMP1, JUNB, CPQ, REEP5, FAM114A2, GRN, RALYL, RPL36A, MRPL27, SNRPC, NNMT, LRRC59, RPL27, HMGB3, XRCC5, COL6A3, ERO1A, TMEM245, SURF6, UAP1, RDH11, NNT, DDX21, AARS1, C1QBP

Column: joces-137-261666-TableS6.xlsx-differentially_expressed_protei-higher_in_16kpa
Genes (87): RBCK1, JPT2, SDHAF2, PTMA, GYS1, RPL13A, NDUFS6, TUBB3, ITGA7, ARHGEF17, BAG6, OGA, HKDC1, SART3, HDAC7, DTYMK, DUT, RSL24D1, RPL11, DDB1, CSDE1, SIK3, SNTB2, ZNF638, UBE2C, SNX12, PDIA3, TRA2A, RBMS1, EGLN1, C9orf40, PKP4, FHL2, CPSF7, SLC4A1AP, SACK1G, LMNA, IK, ZC3H15, LPXN, PRKAR2A, ALMS1, PTGES3, MRPL41, RIN1, SUPT4H1, MEPCE, CACTIN, PLEC, H2BC5, POLE4, RRP36, HACL2, CBFB, EFHD2, RPS8, RPL18A, RBBP4, CARS1, RNF114, UHRF2, MCAM, TSPYL5, TRIP10, UBE2I, USP19, CBX5, KIF2C, BORCS6, SUGP1, DDX19A, SHROOM3, AFG2B, ARAP1, DYNLRB1, USP39, HNRNPR, RBM39, PYCR1, HSD17B12, TUBB6, SLC25A12, COX20, NMD3, SRA1, SBDS, UHRF1
